Gene lists read by software from the paper's tables and supplementary files (Rummagene). Names were converted to human gene symbols, whatever the organism studied; row order is not kept.

Genes (25): CBL, FBXW5, LMO7, MDM2, NEDD4L, RNF128, RNF186, RNF5, SENP1, SH3RF2, SMURF1, SNX8, STUB1, TRAF2, TRAF6, TRIM16, TRIM21, TRIM31, TRIM45, TRIM56, TRIM7, TRIM8, UBE4A, UBR1, USP21
Column: bmb-58-9-371.nxml-Table_1-E3_ligase

Genes (14): CYLD, OTUB1, OTUD5, OTUD7B, OTULIN, TNFAIP3, USP11, USP13, USP14, USP18, USP25, USP29, USP30, USP7
Column: bmb-58-9-371.nxml-Table_1-DUB

Genes (30): A1CF, ACLY, ACSL5, APOB, APPL1, AXIN1, FABP5, FASN, HMGB1, HSP90AA1, KLF4, LAPTM5, MAP3K5, NCOA4, NRP1, PARK7, PLIN2, PTK2B, RHBDF2, RIPK1, RNF13, SIRT1, STX17, SYVN1, TBK1, TMBIM1, TRAF6, TRIM47, VDAC2, ZNF638
Column: bmb-58-9-371.nxml-Table_1-Target

Genes (11): CDKN2A, HDAC4, HERC5, NAE1, RENBP, SENP1, SENP2, TRIM28, UBA3, UBD, UBE2I
Column: bmb-58-9-371.nxml-Table_2-Regulator

Genes (25): BECN1, CAND1, CDK5RAP3, CPS1, CYP2E1, DACH1, DDRGK1, FOXA1, KDR, NEDD8, NFIL3, NR1H4, NUP37, P4HB, PCK1, PIAS1, PROX1, RIPK1, SAE1, SENP3, SIRT1, SREBF1, SRSF3, STK11, UBE2I
Column: bmb-58-9-371.nxml-Table_2-Target

Paper: PMC12481283
